Paper: PMC11534572
Source: Rummagene, which extracts columns of genes from supplementary tables. Genes are given as human symbols even where the study used another organism, and not in the table's order.

Column: v1.xml--Target
Genes (7): ISL1, TRIM55, KDR, RHOBTB3, SLC7A11, PDGFRA, DGKI

Column: v1.xml-Table_1-GeneID
Genes (25): DUSP5, GIPR, LDB3, PLAT, MYL7, SLC7A11, NPPA, HAND1, MAB21L2, HAS2, DUSP6, MYOCD, TPM1, TTN, UNC45B, RHOBTB3, TNNT1, CRIP2, CREG1, MYH6, NEBL, TNNC1, MEF2C, CALD1, DGKI
